Paper: PMC11790642
Gene lists read by software from the paper's tables and supplementary files (Rummagene). Names were converted to human gene symbols, whatever the organism studied; row order is not kept.

Column: DataSheet1.csv--Unnamed_0
Genes (405): EZH2, BRCA1, H4C1, ADIPOQ, PRIM2, IKBKE, PKM, PYCARD, PRIM1, FKBP10, ALOX15, BAK1, GBP5, MMP9, FMR1, RNF103-CHMP3, APOE, APOA1, MFHAS1, H2AX, IL18, TP53, POLA1, GGT1, H3C15, GAR1, CYCS, CMA1, PVALB, SLC16A4, CYBB, ELAVL1, POLA2, TRIM31, H2BC11, H3C2, STAT3, TRAF2, IL1B, ANXA3, YTHDF2, CD55, NLRP6, TRAF6, H3C11, H3C1, CARD8, H2AZ2, MDH1, ACTG1, VSIG4, HTRA1, RPL3, STAT2, H2BC8, PTGS2, H3C13, H4C8, PAK2, CRYZL2P-SEC16B, NDUFA13, NLRP2, PPARG, H3C6, CTSV, FOXO4, H2BC3, CASP4, CASP5, DHX8, GABARAPL1, NINJ1, CTSG, KDM5D, SNRK, TRIM45, NLRP1, FUS, NLRX1, RCN1, SLC4A2, MST1, H2BC21, FSTL1, FGF21, PINK1, APOC3, CASP6, HSP90AA1, IL37, INPP5D, CPTP, EPHA2, KCNK5, TRIM64, DNMT3B, RSF1, ACSM3, H4C3, MTOR, CA9, ICAM1, TFAM, ZBP1, DHX9, SMAD2, HP, GSDMB, TLR3, CPA3, TET2, PIF1, STAT6, IKZF1, H3-3B, USP14, CHMP3, IL32, ULK1, LOC102724334, SQSTM1, H2AC19, H2BC1, IRF2, GSTP1, AIM2, ZDHHC1, CASP1, IRF3, PAH, GALNS, SIGLEC15, CAMP, DPP8, ATG5, P2RX7, HSP90B1, CASP7, IFNB1, RBMX, SSR1, S100A12, OSM, IKBKG, CDKN1B, CHRFAM7A, MCOLN1, PGF, S100A9, ANKLE2, GABARAP, NAIP, NINJ2, METTL14, H4C12, EEF2K, DNMT1, GJA1, H2AC14, NEDD4, H2BC6, FGF5, PRDM1, ARID5B, GNA15, TRIM59, RRBP1, H3C8, GSK3B, MAP3K20, SIRT6, HDAC2, NFKB1, TPM3, RBBP4, TSLP, ABL1, CDK9, VTN, H4C5, BAX, TIFA, ADORA2A, CASP8, H2AC6, PECAM1, TRIM38, USP48, MVP, TREM2, TNF, SETD7, H2AC8, H1-1, H2BC17, PRF1, NLRP3, BSG, SLC6A14, TRIM25, TAF6L, TNFSF10, TNFRSF11B, H2AC7, P4HA1, MLKL, DNMT3A, CHMP2B, TLR2, BCL6, CD274, PCSK9, TNFRSF21, H2BC7, FAT1, H2BC4, H2BC9, FLNA, SLC46A2, PLAUR, VPS4A, EZR, DRD2, RBBP7, TOMM20, H4C4, CEBPB, TXNIP, CHMP4B, H2AC18, SERPINH1, HDAC3, HDAC6, NLRC4, TRAF3, SERPINC1, SF3A2, UTS2, BRD4, IL17A, CITED2, MALT1, TP63, RSL1D1, FOXP3, RBM26, GSDME, METTL3, SMURF2, SNRPN, ADAR, KIF23, H3C12, SPTBN1, CBFB, H3C4, GATA1, CRTAC1, TLR4, IFI27, ALKBH5, LCN2, NFKBIA, SUZ12, TRIM24, IL1A, PTPN11, H4C13, H2AJ, HMGB1, ADORA3, CHMP4A, SDHB, S100A4, H2BC15, H2BC10, PLA2R1, H2BC26, GBP1, SREBF1, ZNF532, CHMP4C, SRP14, IRF1, H3-3A, H4C16, CLEC3B, UBR2, USP25, H4C9, GSDMC, H2BC13, TRIM21, GATA6, NEK7, NLRP9, ELANE, DPP9, PTEN, AGER, YAF2, SESN2, IFI16, DDX3X, MPEG1, KIF11, ADORA1, TREM1, H1-2, H4C6, H2BC12, ACTN4, ADORA2B, PRMT5, SMC4, CHMP2A, RPS19, SOCS1, H3C3, FCGRT, UCP1, H4C14, ANLN, GABRG3, ANXA1, H4C15, FLOT1, FOXO3, ATP6AP1, CUL4B, GSDMD, RASGRF1, CXCL8, IRF9, PROM2, ROCK1, NOP2, MAPK14, LMNA, CA1, SLC30A7, MUC1, ZNF329, SNIP1, USP18, SIRT3, CHMP7, MAPK11, H3C7, ETS1, PTX3, COL2A1, STING1, MEFV, FPR2, DTX3L, SYVN1, MELTF, VDR, SGK1, S100A8, H3C14, LETMD1, PRG2, NOP56, AMIGO2, H2AB1, H2BC5, RPL27A, NLRP7, STK4, RELA, AQP1, SIRT1, FASN, APIP, TUG1, EED, H4C11, RPL7A, GZMB, STAT5A, H2AC4, CASP3, USF2, VEGFA, SPTAN1, H2AC20, H3C10, KLF4, GSDMA, HSP90AB1, H1-5, COL1A2, PPIC, OTUD4, MYH9, GZMA, NFE2L2, HEATR5A, IQGAP1, H2BC14, CHMP6, NR4A1, H4C2

Column: DataSheet2.csv--Unnamed_0
Genes (1375): ISG20L2, IL17RD, CMTM4, OGN, JUN, UMODL1, IFNK, CCR6, PTK2B, TUBB3, SECTM1, GDF1, BPIFA1, RBP2, PROC, CYLD, FABP9, IL23A, GCGR, TRPC4AP, IL36G, GDF10, TYROBP, CALCRL, LILRB3, ESM1, OBP2B, IL27RA, PSMD2, RABEP1, LCP2, PTGDS, IGK, VIPR1, GPHA2, NFATC1, S100A8, TRIM27, THBS1, DEFB121, BMP8A, FGF20, IL2RA, NR2F6, BCL10, ACTG1, CD40, RLN1, ICAM1, PDF, CSH2, LTF, TRIM5, TSLP, RASGRP1, IGF2, RXRG, CD79A, CSF2RA, HLA-DMB, IGH, CD81, CD72, CRIM1, KLRC3, PLCG2, IL17RC, RXRA, CBLC, IL11RA, APOD, IL22RA2, PIK3R1, CCL15, SLC10A2, FCN2, KLKB1, IL27, LCN6, IL36B, SLURP1, DEFB116, IL7, PDIA3, CCL18, GH1, TRHR, DEFB107A, CD40LG, NFYB, PRTN3, CKLF, SEMA4D, PAK2, SLIT1, HNF4A, DEFB4A, HAMP, HLA-DQA2, RELA, NRG2, KIR2DL1, HSP90AB1, SDC2, TNFSF15, HTR3B, PIK3CB, CHP1, LTA, GPER1, MAPK14, DEFB105A, ADCYAP1R1, KIR2DS4, IL31, CCL13, INSL6, CCL19, IL13, IFNA7, HSPA5, TBK1, PCSK2, IRF7, DEFB105B, ADIPOR1, BPHL, RXFP2, IL1RAP, CLDN4, GPHB5, CTSL, CMKLR1, TNFSF13, DEFB131B, FGF6, PDCD1, DEFB114, TNFRSF8, MLNR, TFRC, IFNA10, ECPAS, IL17RE, TAFA3, INHBC, IL13RA2, COLEC10, IL4, DCK, POMC, MUC5AC, RBP7, S1PR1, AQP9, MAP2K1, KIR2DS5, AIMP1, TNFRSF21, NRTN, PLXNA1, S1PR2, TNFRSF13B, S100A3, CCR5, NR1I3, TNFRSF9, IL21R, TNFRSF11A, EPO, CCL2, GHRHR, IFITM1, PLXNB3, CMTM5, NFYC, APOBEC3G, TMSB10, CCL21, CD79B, BPI, PRF1, CCL28, RETN, CCL20, CD3G, CIITA, GIP, IL13RA1, NR6A1, PSMD6, PPARG, GCG, APOH, HSPA8, NENF, QRFP, CCR7, F2RL1, PDIA2, FGF12, PTH1R, PTGFR, ZC3HAV1L, ADIPOQ, IL17A, SEM1, INSL4, JAK2, GZMB, NOS1, NPPA, CXCR6, LTBP3, UCN, HLA-DRA, MAPK1, GRAP2, CCL11, IL12RB1, NPPC, IL3, CALR, CCL3L3, PLTP, KLRC1, SBDS, OPRD1, HFE, GHSR, PRDX1, MC1R, CXCR1, IL19, DEFB130B, MPL, TAP1, ITGAV, CXCR2, CCN2, BMP6, BMP1, SAA1, CHGB, IFNA17, CXCR4, CREB1, LTBP1, CMTM2, MBL2, TLR1, ESR1, CRP, LTB4R, CTF1, TIE1, CD8B, LOC102724971, TPT1, GLP2R, PLCG1, BMP5, CD86, TACR1, PAEP, AGRP, S100A7, CD14, NR5A2, CALCB, FGF22, AR, MIF, DEFA1B, EREG, DEFA6, CD8A, SPP1, ALB, ACKR1, ORM2, BMP10, CCK, SSTR2, TAP2, ARRB1, MX1, TGFB3, IRF3, PRLH, B2M, LACRT, EPOR, TAPBPL, FGF10, NRAS, LBP, LTB, NAMPT, ANGPT1, IL16, BMP15, PIK3CA, PTHLH, TCHHL1, RXFP3, RAC2, BRD8, HLA-DRB5, IL5RA, LIMS1, TOR2A, NGFR, OXTR, IGL, CCL7, PIK3R2, FGFR1, CRABP2, KLRC2, DEFB134, CR2, PLA2G2A, PDGFRB, NODAL, THPO, AGTR2, IL1A, NDRG1, C3AR1, NGF, CCR4, PSMD11, IFNA2, HLA-C, BMPR1A, DEFB129, SH2D1A, IL1B, SSTR1, SOCS3, KCNH2, CBLB, IL7R, CD209, CGB7, ROBO3, GDF15, ILK, SH2D1B, GRN, IL36R, FGF4, TGFA, TNFRSF1B, RNASE7, NR2E3, NDP, FABP2, CD244, PAK6, FGFR3, PRDX2, RHOA, NCK2, ZYX, GFAP, HGF, ADIPOR2, AP3B1, VAV3, CRLF1, NR0B1, GDNF, XCL1, TK2, CXCL17, SLC40A1, TNFSF18, NR2F1, CCL4, CSF2RB, TMSB4X, SCTR, CSF1R, HNF4G, NRG3, TGFB1, S100A14, NR5A1, APOBEC3F, CCL8, MAVS, GKN1, PGLYRP1, ZAP70, TAFA1, PTH2, AHNAK, NOX4, IFNW1, IL10RB, IL9, OPRL1, F2R, DEFB112, TKFC, DEFB125, LRSAM1, CDH1, GMFB, BPIFC, NPY, DEFB119, HLA-DRB1, PTGER2, PSME2, DEFB136, CDC42, MPO, TNFSF11, IFNE, KDR, FCGRT, ARTN, NR2C2, PCSK1, IFNG, GAL, IREB2, CSH1, C3, VDR, SEMA4A, LIF, RSAD2, MDK, CMTM8, FGA, FGF3, EDNRA, PSMC4, FAM3C, PRKCQ, HSPA4, ELAVL1, MARCO, TNFRSF6B, DEFB103B, BMP3, SEMA7A, DEFB107B, PDGFRL, NTF3, GPR17, TLR7, A2M, PDGFRA, C8G, GDF7, OGFR, PLAU, PSMD1, MSR1, GRP, HCK, IL26, ANOS1, CRHR1, KIR2DL5A, TNC, FGF19, NPPB, NCR2, TGFBR3, CARD11, RNASE2, DLL4, PIK3R3, PENK, CTSE, PPP4C, CCR9, ISG15, PPP3R1, RFX5, SEPTIN7, HTR3D, IFNA4, IFNAR1, HLA-DPB1, NR1H3, LGR6, IL18R1, TNFRSF4, TYK2, HSPA1L, SEMA5A, FGF1, CCL22, IL1R2, NFATC4, VCAM1, GDF5, SHC2, CALCR, LAT, FASLG, DEFB4B, CGB5, PTGDR, KIR2DS3, INHBB, AVPR1A, S100A12, MASP1, HTR1A, AREG, FGF16, DEFB108B, EPGN, FAS, RAF1, IFNA1, IL21, DEFB123, LEAP2, PGF, PML, HLA-E, ADA2, TNFSF12, NR0B2, PTAFR, GPR33, PTGER1, SOD1, DEFB131A, VAV2, ANGPTL5, IGF1, TLR4, ADAR, TEC, NFAT5, CXCL2, CRABP1, DEFB110, PRKCG, CCRL2, IFNA5, KIR2DL3, C5AR1, IL12B, CD320, SEMA3C, ACVR2A, TRIM22, AVPR1B, DUOX2, FSHR, TAC1, OASL, CCL1, TNFSF8, GPI, NFKBIE, ADRB2, CCR10, PSME1, VEGFC, VIM, SFTPA1, BRAF, MAPK8, LTBP4, MAP3K8, ITK, NLRX1, KIR3DL3, HLA-DQA1, FCGR3B, SLPI, CLEC4M, SDC1, CRH, BDNF, S100A10, SEMA5B, SEMA6A, TRH, MICB, IL32, TMSB15A, PPARD, NRP2, MAPT, CCN1, RBP1, FPR2, KLRD1, IKBKG, IRF1, FGFR2, C5AR2, NR4A2, BECN1, TCF7L2, GDF6, PGRMC2, BPIFB4, NR1D1, BTC, TNFAIP3, CCL16, TMSB4Y, DEFB104B, KNG1, NR1H4, GNLY, MYDGF, DEFB113, LRP1, PTPN6, TNF, KLRK1, INS, CCL3L1, SEMA3D, PGLYRP4, CCL26, HTN1, LTBR, FABP6, BPIFA3, PF4, FGF21, PSMD10, XCR1, S100A11, FLT3, RAC3, SH3BP2, CANX, FCER1G, APOBEC3C, MC3R, APOBEC3H, PROCR, NFKBIB, IRF5, PPBP, FIGNL2, CD1B, CX3CL1, TLR8, CXCL6, IL34, NRG1, VEGFA, LEPR, GNRHR, ROBO2, RETNLB, FGFR4, IL20, R3HDML, SP1, UBR1, S100Z, TNFRSF10B, CXCR3, DEFB115, BMP2, GHRL, PGR, IL9R, NPR1, EBI3, ACO1, CCR1, MLN, FABP12, S100A9, IL4R, DMBT1, NR2E1, BACH2, PI3, DCD, HLA-B, CTSG, CMA1, DEFB126, SLC22A17, RARB, DEFB124, BIRC5, ENG, IL6ST, CD1A, DAXX, TXK, IL5, SEMA3F, KIR2DL2, PMCH, PSMD8, FAM3D, TFR2, FOS, RXFP1, OPRK1, CCL24, CTSS, HCST, PLXNA2, CETP, CXCL1, ESRRG, CXCL5, AVP, PAK1, PMP2, AMBN, CRLF3, TNFRSF13C, ANXA6, FLT3LG, GREM2, PLXNA3, KITLG, GNAI1, SEMA3E, TNFRSF11B, EPPIN, IL33R, SEMG1, IFNAR2, SEMA3B, MAP3K14, CD3D, DDX17, BMP4, UCN3, FGF13, SOS2, PF4V1, NR4A3, PLXNB1, MX2, MTNR1A, S100A16, CSF3R, HTN3, IFNA8, CHUK, HLA-F, INPP5D, ANGPT4, FABP7, PRLHR, OAS1, HSPA2, IL2RB, STAB2, IFNA6, IFNLR1, LCN12, CCL17, ANGPTL4, GNRH1, SOCS1, FGFRL1, PAK3, ARAF, IFNL3, HSPA6, SST, CDK4, ORM1, PTGER4, RLN3, DEFA4, BPIFB3, CXCL10, NOD1, PDK1, CGB3, TEK, NPFF, RORC, IL2RG, MR1, GALR3, NR1I2, ADRB1, EDN3, ACKR4, LMBR1, IDO1, PGLYRP3, ACTA1, CXCL13, SEMA4B, RAET1E, SLIT2, ULBP3, SDC3, EDN2, CCL14, DEFA1, CCL25, FABP5, TNFRSF12A, VEGFB, CYSLTR2, GHRH, CXCR5, RAC1, SHC1, TG, CXCL3, HDAC1, AKT3, PTPRC, CNTF, LYZ, SKIC2, CSF1, CYSLTR1, PLXNB2, GDF3, BMP7, HJV, NR4A1, TGFBR1, LTB4R2, HTR3E, CMTM3, TLR3, AKT2, PTH2R, HLA-DQB1, STING1, CMTM1, ADRM1, HBEGF, BTK, LEFTY2, PSMD7, FURIN, SHC4, MAP2K2, GUCA2A, IFNL2, CASP3, PPP3R2, SEMA4G, AGER, CCR8, STC1, PDYN, KL, LCNL1, CCL5, JAG2, PSMD13, TAFA2, PLSCR1, TMPRSS6, SEMA3G, AMHR2, IL36RN, PIK3R5, REG3G, STC2, CXCL12, AZGP1, PGC, HTR3C, HLA-DOA, PDGFD, PIK3CD, AEN, STAT3, LYN, ESR2, ACVR1C, PPP3CA, LCN10, ADM, GMFG, PAK5, FLT4, GRB2, DEFB103A, DEFA3, NEO1, NFYA, IKBKB, IFNA16, LCN15, VIP, ITGB2, CCL4L1, LPA, SEMG2, DEFB132, CCL23, IL24, IL25, LCN9, IAPP, CSF3, NR1H2, AMH, MET, CCN3, BMPR2, NOS2, TPM2, ZC3HAV1, CSPG5, CAT, S100A6, PSMC3, IFNB1, PNOC, BCL3, SYTL1, FGF11, PTGDR2, UNC93B1, LGR4, LECT2, IKBKE, FGF18, CTLA4, OSTN, DEFB127, VAV1, TSHB, INHBE, RELB, NOX1, TXLNA, GAST, FSHB, PGLYRP2, PTN, NMB, TNFSF14, BST2, PTPN11, NFKBIZ, HLA-DRB3, KIR3DL2, CD74, CD4, GBP2, COLEC12, PPP3CC, ICOS, IL10RA, TNFRSF10D, TRAF3, CD28, IL36A, HMGB1, LTBP2, WFDC2, CCL27, PDGFA, HRAS, S100A7A, CLEC11A, GALR2, MC2R, FGF5, MCHR2, JAG1, FPR1, MASP2, NEDD4, GDF11, GALP, UCN2, CALCA, PSMD3, HLA-DPA1, RAET1G, HSPA1B, AGT, DKK1, FABP4, CSHL1, APOM, EDN1, SEMA3A, KRAS, CDNF, IGF2R, S100B, TNFRSF10C, IL37, TAFA5, IL11, TYMP, FGF17, ULBP2, HLA-DRB4, RASGRP3, MAPK3, BMP8B, ELANE, AVPR2, IL22RA1, IL33, DEFB130A, ANGPTL3, GPR32, NR3C2, LALBA, INSL3, ITGAL, HSP90AA1, MUC4, ACVR1B, FCGR3A, SCGB3A1, IFIH1, TNFRSF1A, SFTPD, PLAAT4, BPIFA2, TNFRSF14, FGR, NFKBIA, CRIPTO, FGF14, GHR, LANCL1, CD1E, OSM, PIK3CG, STAT1, PDGFC, DES, CGB8, CELA1, THRA, IGF1R, IL6, LCK, INSR, WNT5A, EGF, DEFB106A, PYY, IL17D, MMP12, PLXNC1, IFI30, TSHR, CNTFR, FLT1, CD1C, UTS2B, TMSB15B, ACKR2, DEFB1, IFNA13, SYK, HDGFL3, IFNGR1, SSTR5, IL6R, IL17B, UBXN1, OLR1, SCT, FGF2, TNFSF4, ACKR3, IL15, NR2F2, BPIFB1, TNFSF10, NR3C1, HLA-DMA, REG1A, AZU1, S100A2, SORT1, SOS1, IL3RA, APOBEC3A, NRG4, PSMD5, BMPR1B, PTH, CBL, DEFB106B, KIR3DL1, LEP, RFXAP, RLN2, ANGPTL7, CD3E, IL15RA, MC4R, CLCF1, FAM3B, CRHR2, DHX58, SCG2, NRP1, ECD, PSMD14, IFNA21, GH2, IL22, CD1D, TANK, CD247, PSMC2, S100P, CCR3, FGF9, GRK2, IRF9, CHP2, PROK1, GDF9, LIFR, NFATC2, ULBP1, SLC11A1, BID, GREM1, MTNR1B, CXCL8, RBP5, CSF2, IL20RB, PPY, ICAM2, CCL4L2, IL2, LMBR1L, DUOX1, RNASE3, SAA2, ANGPTL6, LCN8, SPAG11B, CD19, PPARA, OSGIN1, PTK2, GDF2, HTR3A, ERAP1, PLXND1, INHBA, ISG20, INSL5, TINAGL1, CXCL16, TLR2, HLA-G, TNFRSF17, SEMA6B, NMBR, SERPINA3, TNFRSF18, PLXNA4, AGTR1, CACYBP, CMTM7, NTS, ERAP2, APLNR, RXRB, IL17RA, KLRC4, SERPIND1, CX3CR1, NOX3, PSME3, MSTN, CCL3, NOD2, AKT1, SLC29A3, KIR2DS1, MICA, NFKB1, THRB, JAK1, PTGER3, LEFTY1, RABEP2, PROK2, PSPN, PRL, SPAG11A, TNFRSF10A, RARG, RORB, PPP3CB, NCK1, CXCL11, HLA-DOB, RNASEL, CSK, PPIA, GNRH2, PRKCB, CRLF2, CER1, IL17RB, ESRRA, ANGPTL2, S100A5, CRIPTO3, FGF23, LOC102723407, SEMA6C, SFTPA2, ROBO1, S100A1, CGA, IL12RB2, ESRRB, IFNA14, NR1D2, MCHR1, IL18RAP, BPIFB2, IL17F, NCR3, FGF7, PSMC6, OPRM1, AMELX, LGMN, IL23R, PRKCA, TNFRSF25, CORT, CST4, PDGFB, GLP1R, C5, VIPR2, TNFSF9, LGR5, TGFB2, CGB1, GSK3B, LHB, LCN1, FCGR2B, OBP2A, PSMB8, HMOX1, CD22, PSMC5, PLAUR, MALT1, CHGA, LCN2, FABP3, ARG2, SRC, IL20RA, RORA, HRG, RAET1L, CD48, EGFR, MMP9, ADM2, EED, S100A13, CGB2, CAMP, UTS2, ACVRL1, IL1RN, CMTM6, PAK4, HLA-A, NTF4, ELN, SPINK5, WFIKKN1, FGF8, RIGI, NCOR2, SHC3, IFNGR2, NUDT6, BPIFB6, LHCGR, RBP4, CSRP1, INHA, VTN, NPR3, CD70, PSMD4, FYN, CHIT1, IL12A, S100G, EDNRB, PI15, TGFBR2, PRLR, RFXANK, IL31RA, SEMA4F, SEMA6D, VGF, ACVR2B, ENDOU, TAFA4, DEFB128, IL18, NCR1, SDC4, DEFB118, IL10, ABCC4, APLN, CXCL14, NR2C1, XCL2, JUND, NFATC3, MIA, TAPBP, BLNK, PSMC1, KIR2DL4, INS-IGF2, OXT, DEFA5, GIPR, PTX3, SEMA4C, CTSB, IL17C, MANF, CYBB, ANGPTL1, TNFRSF19, IL1R1, RARA, NOX5, PTGS2, HDGF, IL38, TNFSF13B, VEGFD, DEFB135, OSMR, CXCL9, IFNL1, DEFB104A, HSPA1A, EIF2AK2
